Paper: PMC9988942
Gene lists read by software from the paper's tables and supplementary files (Rummagene). Names were converted to human gene symbols, whatever the organism studied; row order is not kept.

Column: ftox-05-1113032.nxml--Structure
Caption: −6.179, −6.213, −6.917, −6.865, −7.198, −7.427 or −6.012 kcal/mol for MMP-1 to −28, respectively (**Table 4**)  Binding energies for each MMP with DTG, CAB or BICMMP-1MMP-2MMP-3MMP-7MMP-8MMP-9MMP-10MMP-11MMP-12MMP-13MMP-14MMP-15MMP-16MMP-17MMP-19MMP-20MMP-21MMP-23MMP-24MMP-25MMP-26MMP-27MMP-28
Genes (18): MMP10 MMP12 MMP13 MMP14 MMP15 MMP16 MMP17 MMP2 MMP20 MMP23B MMP24 MMP26 MMP27 MMP28 MMP3 MMP7 MMP8 MMP9
